Paper: PMC12042780
Source: Rummagene, which extracts columns of genes from supplementary tables. Genes are given as human symbols even where the study used another organism, and not in the table's order.

Column: se4c03648_si_001.pdf-0-Page
Genes (9): RPS23, RPS15, RPS21, RPS28, RPS19, RPS26, RPS13, RPS20, RPS5
